Paper: PMC13726556
Gene lists read by software from the paper's tables and supplementary files (Rummagene). Names were converted to human gene symbols, whatever the organism studied; row order is not kept.

Column: jciinsight-11-199206-s191.xlsx-2A-gene
Genes (358): PCLAF, VPS28, TLR2, TNFSF13, SELL, ITGAM, XBP1, TNFSF14, RORA, DUSP2, NKG7, CD1C, CXCL5, STAT3, CD27, CD274, NRP1, JUN, ZBED2, CCL19, KDELR1, PRDM1, IL13, AZU1, CD14, ADA, CXCL1, RORC, CXCL8, TSPAN32, TRAT1, RIPOR2, S100A9, ARL4C, CASP5, BCL11B, DOCK8, CXCR5, IL1B, AOC3, KLRC4, GIMAP5, ADGRE1, CD28, CD48, QPCT, IL2RB, VSIR, MME, LILRB4, C1QA, CD33, ITGA4, KLRC1, CD79B, MMP9, KLRG1, MITF, MZB1, TNFRSF13C, CD1B, ICAM1, GNLY, AQP9, ITGAX, TYMS, MCM2, CXCR1, LYN, GZMB, CTSD, CCL2, CTLA4, PDIA4, AURKB, TNFRSF8, F5, CD1A, NAMPT, FAS, NT5E, IL33R, NIBAN3, MS4A1, ZBTB16, LTB, GZMK, MCM4, LAMP3, TNFSF10, FTH1, IKZF2, IFITM2, TXK, FASLG, PIK3IP1, CLC, CD63, TGFBI, LGALS1, FOSL1, PMCH, SNCA, LGALS3, LAG3, IL1RN, CCL22, THBS1, PDIA6, CHI3L1, LAT2, IER3, ZNF683, IL3RA, IRF8, BCL2A1, KIR2DL1, BLK, HMMR, S100A10, ITGAE, S100A12, BCL6, CD40, CD3E, CD8A, CD37, VSIG4, TNF, CD244, IL32, GZMA, VNN2, FN1, LIPA, RUNX3, IFNA1, IL2RA, TCF4, TNFRSF4, MYC, CXCL9, FCER1G, IL12RB2, JCHAIN, ANXA5, FCER1A, IL15RA, LEF1, CX3CR1, HLA-DRA, CD44, PCNA, IFNGR1, KLRB1, IL18, MGST1, BCL2, TLR7, LTA, CCR2, AIM2, CD70, IL21, EBF1, CCL13, CD22, LCK, MKI67, GAPDH, CXCR3, CTSW, IL2, CST7, JUNB, VEGFA, HLA-A, PDCD1, CD247, CD38, TGFB1, CLEC4E, TIGIT, STAT5A, KLRK1, IL12A, FOXO1, IL12RB1, CCR8, CXCL16, THBD, CNOT2, NCR3, LAMP1, CSF2, CR2, CXCL11, TNFRSF9, CD3G, BAX, FOXP1, CCR5, CBLB, BIN2, CMTM2, IL4R, KCNE3, GZMH, CD8B, TCF7, IL22, CD69, IL1R2, CD209, TNFRSF25, TGFB3, DUSP1, HLA-DPA1, CD86, CD3D, HLA-DMA, B3GAT1, IRF4, CCR4, CD80, CD160, CD72, CCL3, IL7R, APOBEC3G, RGS1, CXCL10, TNFRSF17, RNASE6, VPREB3, CCR7, SLC25A37, KIT, FLT3, CCR3, CLEC10A, IL6, BACH2, LAT, CTSG, FUT4, CD2, BLNK, IFNG, NINJ2, TLR9, ENTPD1, IL23R, CD5, CD300A, BTLA, DUSP4, CD7, CHI3L2, YBX3, SLC7A7, CD52, TCL1A, LAP3, EOMES, TLR8, GAB2, KLRC3, CCL4, FYN, CXCL3, CCR1, GNAI2, CCR9, TOP2A, CCR10, PAX5, TREM1, ITGB2, EGR3, CD79A, PTPRC, FYB1, ADGRG3, UBE2C, BTG1, LIF, BPI, VMO1, TNFSF13B, PTTG2, DPP4, CXCL2, CXCR2, FCN1, CD24, RPN2, F13A1, PTGDR2, STAT6, ICOS, TMEM97, BIRC3, CXCR4, PSEN1, CCL5, NCAM1, CD163, CD74, ATF6B, FCGR3A, ZAP70, IL18R1, CD9, FOSB, IL4, CMKLR1, POU2AF1, IGBP1, CD200, HAVCR2, CCND2, TBX21, LAIR2, EGR1, IL18RAP, STAT4, LY86, CD6, CXCR6, CD36, IL15, IKZF1, FOXP3, LRRC32, PRF1, PIK3AP1, CNTNAP3, IL5, ARG1, CLEC4D, CD4, MYO18A, C1QB, KLRF1, LGALS9, HLA-DQB1, SELPLG, TNFSF8, STAT1, RNASE2, CCL1, FCER2, TRIB2, IFITM3, GIMAP2, CCL20, PASK

Column: jciinsight-11-199206-s191.xlsx-4A-Assay
Genes (1417): PRELP, CRADD, LEPR, IL17D, GHRL, TXNDC15, CCL4, SPINK6, NCS1, BAX, PRSS8, CXCL11, MATN2, PEAR1, NOS1, QPCT, PLTP, VSTM2L, LTA4H, CARHSP1, TMPRSS5, TBCC, CEACAM21, GGT1, EIF5A, SSB, TAFA5, CCL16, CELA3A, CD274, LAIR1, RWDD1, DCTN6, GRK5, B4GALT1, PRTG, HSD11B1, SCG3, CLEC1B, LILRB5, F7, MAP4K5, EDAR, CORO1A, THBD, CTSC, SPARCL1, DCTN2, TNFRSF13C, SIGLEC15, MGLL, SSC5D, CSF1, AMFR, FKBP5, IL17A, BTN2A1, MANF, PTH1R, ASGR1, CCN5, MAP3K5, EPS8L2, IL18, BGN, TNFSF14, FABP4, ADAM8, ADH4, SCARB2, CST6, DUSP3, HS3ST3B1, IL5, CNTN3, ANGPTL4, CTSZ, ST6GAL1, BIN2, FABP6, SMAD5, PXN, F2R, SEPTIN9, CPE, PLIN1, NID1, STXBP3, YTHDF3, TBL1X, ARHGEF12, VSTM1, PLAUR, PVALB, NRP1, GRPEL1, HSPB1, SLIT2, SCARF2, AARSD1, NDUFS6, PLXNB2, PAMR1, TFF1, ICAM5, TCN2, APLP1, DPT, POLR2F, PADI4, ADAM23, SESTD1, CCL22, THOP1, EPHX2, COMT, LRPAP1, AGXT, REN, LRIG1, ADCYAP1R1, DKK1, DCBLD2, EPHB6, MIA, CD28, NUCB2, FABP1, MYOC, CDKN2D, CD300LF, VWA1, SH2B3, CCL28, PMVK, TNFSF12, EGFL7, HSPB6, DNPH1, REG3A, FOLR2, NUDC, VEGFA, SORCS2, ADGRG1, MMP1, CBLN4, ICAM1, IGFBPL1, CCL17, FABP5, AGRN, ADGRB3, TBC1D5, ODAM, ANXA4, CD48, TGFA, NXPH1, SEMA3F, LHB, IMPA1, ULBP2, ARSA, MET, FMNL1, ANGPTL3, LAMP2, BLVRB, CC2D1A, NADK, GAS6, ENPP2, GP2, RGMA, ARHGAP1, FGF21, DARS1, PLA2G15, FMR1, SCLY, SELE, CCL27, MED18, CLEC14A, NPTXR, IL13RA1, GKN1, TRIM21, SMAD1, METAP1D, CLEC6A, HGS, PPP1R9B, USP8, ISLR2, NTF3, GP1BA, COL18A1, NCAM2, IGFBP4, FOXO1, DRG2, ACE2, GUCA2A, HEBP1, DPP7, CD34, FAM3C, ANGPTL1, HSPA1A, ACOX1, REG4, HAGH, IL10RA, GOPC, CEP85, PARK7, BAIAP2, MDGA1, BCL2L11, CTF1, HDGF, IL2RA, CCL2, RBP2, MSLN, IL36R, CD58, LIFR, DCN, PDCD1LG2, GLB1, AHSP, MMP12, INPP1, ADAMTS8, C2CD2L, SRPK2, LGMN, TDRKH, SIGLEC5, AMIGO2, CD2AP, BAG3, IGSF8, RASSF2, STIP1, AXL, PAPPA, ENAH, PSMG3, ANXA3, IL1B, ACAA1, CD59, DKK3, CXCL3, OPTC, CD300C, DAPP1, KITLG, FXN, MMP9, CREG1, OGN, APBB1IP, SCP2, HYAL1, FAP, PAK4, CXCL5, PTPN6, THY1, GGA1, SUMF2, IL15, PODXL, NCF2, TREM2, GALNT2, PVR, RARRES2, DBNL, CALB1, LY9, PON3, HS6ST1, IL24, CD5, DCTN1, SIGLEC1, CCL18, PADI2, TNFRSF19, ECE1, KLK4, ALCAM, SIRT5, ENPP5, SMPDL3A, FCER2, LBR, CLMP, PDP1, CHRDL1, DTX3, LYAR, CST3, PRKAB1, BLMH, BPIFB1, IL1R1, TIA1, TNFSF13B, CRHBP, GDNF, CNPY4, CA13, IGSF3, PRDX1, DLL1, SULT1A1, SIRPA, CCL5, CDNF, PSME2, CPM, TFF3, PDGFRA, MYO9B, FGF5, HSPG2, CEACAM3, BCAN, TNFRSF10C, STK24, AIFM1, ENTPD5, TNFRSF12A, TNFSF13, LHPP, CRHR1, SPP1, TBCB, RARRES1, AREG, HCLS1, FAM3B, ITGAM, KYAT1, PAEP, DFFA, CRLF1, TGFBR2, GUSB, CAMKK1, COMP, LRP11, IL12RB1, NBL1, AMY2A, OGFR, FCGR3B, C4BPB, XCL1, PCOLCE, MAD1L1, NUB1, SCARB1, GPNMB, LILRA2, DKK4, B4GAT1, PTPRS, SFTPD, SMARCA2, IFNLR1, NT5C3A, ADA, VPS37A, PLAT, CD63, CES1, SNCG, APRT, IGFBP7, ITGB1, NINJ1, VSIG4, CXCL10, NCAM1, GRN, SPINK5, SERPINE1, CCL15, CASP1, MEP1B, AGRP, TARBP2, IL2RB, MEGF10, TNC, GPA33, FBP1, CLTA, PRDX3, TNFRSF11A, SLITRK2, P4HB, MASP1, TYMP, CASP3, CALCOCO1, SPINT1, ICOSLG, TSLP, DNAJB1, MSRA, FOLR3, FGR, PIK3AP1, CCL25, BANK1, OSCAR, LAT2, NPY, IFNGR2, CNTN1, CXCL17, CLPS, FGFBP1, RGMB, CD302, TGFB1, TNFRSF9, GCG, ANXA11, VEGFC, PRKRA, MIF, IL18RAP, CHMP1A, GPC1, ROBO1, SFRP1, IL19, SEZ6L, CCL14, LAP3, SRC, CHRDL2, FHIT, CR2, TNXB, ADAM15, SIAE, IRAG2, DDC, TCL1A, NMNAT1, PRCP, S100A11, WIF1, TNFSF11, CLPP, TMPRSS15, TYRO3, FKBP7, PTS, SIRT2, CA9, APP, KLK8, RET, JCHAIN, CA14, CDC37, CEP43, ACTN4, VASH1, KAZALD1, IL20RA, SERPINB5, CA4, LGALS8, MME, NTF4, PRL, SFTPA2, CRELD2, VPS53, TNFAIP8, SLC39A5, EPCAM, BMP4, KLK12, NRTN, GGH, NPDC1, CDH5, CPB1, CSF2RA, CDHR5, IL32, CLSTN1, TPP1, NAAA, ASAH2, GFRA1, MPI, AKR1C4, CERT1, KRT18, OSMR, SMOC1, ALPP, VTCN1, CLIP2, IL34, HNMT, MZB1, PTPRM, LDLR, PECAM1, PSPN, DPP4, HBQ1, CD99L2, NRP2, NDRG1, PILRB, DNAJA2, IGFBP1, MNDA, METAP2, EDA2R, CCN2, TSHB, ERBB2, CEP20, NOTCH3, MGMT, ALDH3A1, FYB1, GPKOW, NUDT2, TPPP3, WNT9A, CDH6, AMBN, SSC4D, PTPN1, MILR1, HAVCR2, TACSTD2, TFPI2, NBN, F11R, HMOX2, PON2, MUC13, LAMA4, ERBB4, DLK1, REG1A, RNASET2, KYNU, CDHR1, TRIAP1, FSTL3, ERBB3, ADGRE2, MERTK, COL6A3, CDH15, FCRLB, HGF, IL18BP, MOG, C19orf12, AKT3, NAMPT, PEBP1, TIMP3, CD99, CEACAM5, PFKFB2, ENO2, KLK10, CA6, PPIB, TCL1B, NELL1, AKT1S1, LCN2, DPEP2, NOMO1, RSPO1, MAEA, CD74, CRH, ADGRE5, RABEPK, PODXL2, MMP8, EFNA4, CD300LG, CD79B, PSIP1, EGF, ALDH1A1, EPO, AGR2, CTSH, S100A4, ENPP7, PLA2G10, LGALS9, CD40, DCTPP1, PSMD9, CDON, TFRC, CNDP1, SEZ6L2, LGALS4, GSTP1, CCL21, GZMB, CTRC, STX8, ANKRD54, SCGN, NUDT5, ICA1, PM20D1, IL1RAP, MZT1, AMN, GGT5, REG1B, GYS1, LAT, SERPINA11, CRACR2A, TANK, ITGB2, ITGA5, MMP7, COLEC12, IL4R, CES2, CALB2, ADM, CEBPB, S100P, SETMAR, IL17RB, MAP2K6, ANGPTL7, NCK2, DSG3, SPINK4, ATXN10, PQBP1, DPY30, S100A16, NTRK3, IPCEF1, GCNT1, EFNA1, PTEN, GLRX, LIF, TACC3, DCXR, SLITRK6, OBP2B, HPCAL1, GALNT7, TNFRSF4, S100A12, CSF3, CD244, EGLN1, SMPD1, IKBKG, LSM1, KIRREL2, EIF4EBP1, PDGFB, IL15RA, CD55, TNFSF10, PSRC1, PDCD1, RP2, CA5A, CRNN, PAG1, IL33, GDF2, CD69, IL4, CTRB1, ANG, IVD, RSPO3, CXADR, DSG2, APOH, SLC39A14, CD40LG, MVK, FCRL2, CX3CL1, NECTIN2, NECTIN4, BACH1, TBC1D17, EFEMP1, MCAM, BAMBI, IL6, CD14, CPVL, PBLD, C1QTNF1, CLEC4D, FUCA1, PLA2G4A, JUN, PLPBP, BST2, SKAP1, FGFR2, KLRD1, EDIL3, PSG1, HLA-DRA, CRIM1, DBI, MPIG6B, ITGA6, IL12B, NT5E, ACTA2, PDCD5, SRP14, MANSC1, WFDC2, CD207, GFAP, DNMBP, ATP6AP2, CRTAC1, ERP44, MAPK9, BSG, RNASE3, LY75, RAB6A, KDR, CD83, LTBP3, MESD, HLA-E, GALNT3, IL6ST, BCR, IL7R, EGFR, CRX, LRRN1, WFIKKN2, IL16, CRKL, SLC27A4, ITM2A, SEMA7A, CRIP2, GRAP2, CD160, HAVCR1, CST5, NFATC1, LBP, GPC5, CCL24, SCGB1A1, FASLG, CKAP4, ADA2, RELT, ABL1, ELOA, TIE1, CSTB, CRISP2, STAT5B, PDGFRB, ATP6V1F, CGA, PRSS2, CEP164, SPINT2, AMY2B, MMP10, LTBR, PPP1R12A, TGFBI, PCDH17, MFAP5, SCAMP3, PDGFC, CAPG, PTK7, BMP6, KLK14, MCFD2, CCS, ATP5IF1, ESM1, PGLYRP1, SNAP29, MMP13, MFGE8, RILP, CD70, STX6, COL1A1, VNN2, FCGR2A, KIFBP, ERBIN, CNTN5, FCRL6, LGALS3, LYPD1, CIAPIN1, LPO, PTN, CD46, VWC2, CD93, ENTPD6, CLEC4G, CRTAM, PDGFA, PPME1, CLEC4C, TST, WWP2, VAT1, ITGAV, PLA2G1B, KLK13, RUVBL1, ANXA10, WFIKKN1, NPPC, CLC, ANXA5, DNAJB8, CCN3, PRDX6, HYOU1, CNTN2, NCR1, SCGB3A2, CALCA, PCSK9, FLI1, RCOR1, HMOX1, VEGFD, ITGB6, GBP2, SCARA5, PDCD6, CLUL1, LACTB2, GLO1, F9, NTRK2, KIR3DL1, STC2, SIGLEC6, HARS1, CCL26, TNFRSF1A, ITGB7, ITIH3, AZU1, FCRL5, IL20, XRCC4, ADAM22, TNFRSF6B, SUGT1, MEPE, KLK1, LTBP2, FXYD5, GALNT10, IL17RA, FOLR1, OXT, CDH2, GZMH, VWF, PROK1, GHRHR, STX4, COL4A1, SPON2, ANPEP, FGF23, CCT5, KLB, PTGDS, CD84, SELPLG, GH1, MSMB, C2, SPON1, EPHA10, GSTA3, CA2, RRM2B, CA3, SCG2, FCRL1, ENG, ADGRG2, LILRB2, LPCAT2, FAS, CTSO, SCARF1, CD1C, NRCAM, GZMA, IL1R2, FADD, ING1, RAD23B, GSAP, FETUB, TREML2, LTA, OLR1, IFNG, CTSD, OMG, PIK3IP1, PHOSPHO1, GFOD2, GOLM2, MLN, ANGPT1, CNST, FCAR, IFNL1, AKR1B1, CXCL14, FCRL3, TGM2, QDPR, DDAH1, HMBS, STK4, ILKAP, DPEP1, TINAGL1, CTSL, CST7, SPARC, SF3B4, CCL19, CNTNAP2, SULT2A1, LPL, CD6, TRIM5, LSP1, SHMT1, RNF41, CLEC11A, ENTPD2, WASF1, DSC2, FLT3LG, FURIN, CASP10, NPM1, SKAP2, TXLNA, ACP5, GDF15, CXCL12, DSG4, EIF4G1, SNAP23, F3, ADAMTS13, ARID4B, PLIN3, IGF1R, CBLIF, SERPINA9, RIGI, PRKAR1A, INPPL1, GLOD4, PLXDC1, DECR1, ISM1, TIMP1, KLRB1, RTN4R, ROR1, CDH17, MRPL46, CCL7, SERPINB6, OMD, BRK1, SIRPB1, DRAXIN, IL5RA, FGF19, PCDH1, UMOD, SIGLEC9, BOC, PI3, ATOX1, CD163, EREG, CD200, TFPI, IL33R, ARHGAP25, XPNPEP2, IFNGR1, CES3, MAX, ADAMTS15, AOC3, PGF, TBC1D23, CXCL6, FLT1, NOTCH1, CD177, SNX9, NOS3, ICAM3, IGFBP3, CD4, IL22RA1, IRAK4, DAB2, CTSF, PTPRN2, IGFBP2, AGER, CD38, CASP8, KLK6, PKLR, PREB, STAMBP, PIGR, ITGB1BP1, SERPINB1, FABP2, GMPR, LAIR2, CLEC7A, AMBP, PTPRF, DOK2, ROBO2, CHIT1, COL9A1, UBAC1, IL7, NEFL, LY96, C1QA, APOM, LYPD8, SUSD1, IL1RN, TMSB10, FST, ICAM4, CDH3, CDKN1A, CTSS, WASF3, LYPD3, SIT1, PRTN3, CLEC10A, LAG3, SORT1, THBS4, CETN2, CXCL9, DPP6, DUOX2, CXCL13, BTC, VASN, FUS, MDK, MPHOSPH8, FEN1, LAMP3, SPOCK1, ST3GAL1, ADAMTS16, PLA2G7, FABP9, OSM, CANT1, FCGR2B, PTX3, SORD, TSPAN1, CPXM1, ZBTB17, ESAM, AXIN1, BTN3A2, ANGPT2, MITD1, CASP2, LRP1, XG, IDS, FLT4, VTA1, THPO, FKBP1B, TLR3, GAL, ACAN, MARCO, CCDC80, SOD1, STX16, SH2D1A, HTRA2, THBS2, GNE, LILRB4, YES1, IL6R, FIS1, CNTN4, SPRY2, TRAF2, DAG1, CPA2, CA1, FKBP4, PRTFDC1, GP6, IL10RB, ACVRL1, CDHR2, DNER, AIF1, DDR1, IL10, PNPT1, HPGDS, NFKBIE, EPHB4, TPMT, ITGB5, FOXO3, PILRA, WFDC12, RAB37, CDC27, SEMA4C, ARG1, CHL1, TNFRSF10A, IL13, GSTA1, GPR37, CDH1, CCL8, ATF2, PSME1, CFC1, SIGLEC7, RETN, PLAU, TIMD4, SOD2, CCL13, HBEGF, NPTX1, CXCL1, TNFRSF10B, CD300E, VCAN, CTSV, EIF4B, TNR, TP53, GFRA2, MSR1, BID, KIT, EZR, LILRA5, LYN, CEACAM8, PLA2G2A, KLK11, VMO1, IL17F, SELP, HSP90B1, ITGB1BP2, CD8A, TNFRSF13B, SDC1, ATP5PO, MEGF9, L1CAM, NFASC, HNRNPK, CXCL16, LEP, RABGAP1L, TEK, PPY, NME3, PNLIPRP2, SLC16A1, DIABLO, TGFBR3, STK11, PRDX5, DKKL1, BIRC2, ANGPTL2, IDUA, CLSTN2, CD200R1, NSFL1C, SUSD2, CXCL8, CEACAM1, IGF2R, CD22, VAMP5, PAM, CCL3, TFF2, ICAM2, ACY1, TNFRSF11B, BAG6, MSTN, KIR2DL3, DPP10, CD109, SLAMF1, MAGED1, CPPED1, TIGAR, GFRA3, MMP3, PLXNA4, BST1, GFER, RRM2, HEXIM1, PARP1, CGREF1, PROC, NELL2, SAMD9L, GNLY, TPSAB1, NPTN, ITGA11, SLAMF7, CHI3L1, NPPB, LILRB1, FLT3, PPCDC, RBP5, AHCY, ZBTB16, TNF, CA11, ENO1, ABHD14B, SCRN1, PDLIM7, CTSB, NID2, IL18R1, AFP, SERPINA12, SEMA4D, CD33, CCL11, PRSS27, BCAM, MFAP3, FGF2, STC1, MATN3, CHAC2, CHGB, IQGAP2, CLEC5A, CPA1, JAM2, KEL, CD164, FOSB, LAYN, CDSN, MB, EPHA1, TNFRSF14, EBAG9, SERPINB9, FLRT2, APEX1, LGALS1, PPP3R1, HAO1, MPO, CD276, LEFTY2, SLAMF8, ARTN, COX5B, CLEC4A, EPHA2, SMOC2, NCAN, KRT19, LRRC25, UXS1, MAVS, LY6D, INHBC, GBP4, TXNDC5, CLSPN, SFTPA1, WARS1, FUT8, TNFRSF8, AGR3, CCN4, CLEC1A, SPINK1, IL17C, CD27, CCL20, RBKS, CDCP1, USO1, CA12, PFDN2, CCN1, PPP1R2, ARSB, SDC4, SLAMF6, FRZB, VCAM1, AK1, SOST, CCL23, TNFRSF1B, ACP6, SERPINB8, TJAP1, IL3RA, KRT5, CNPY2, IGFBP6, PLXNB3, CD209, RTBDN, TXNRD1, SIGLEC10, LXN, ART3, RHOC, VSIR, TIMP4, TNFRSF21, ATG4A, GH2, FCN2, IRAK1

Column: jciinsight-11-199206-s191.xlsx-SF_1D-Gene
Genes (328): LAP3, TGFBI, CCND2, LAT2, CXCL10, GAPDH, CXCL5, PTGDR2, PDIA6, CCR2, CTSW, CD72, PASK, PRF1, IFNG, ADGRE1, LGALS3, FCGR3A, TIGIT, LTA, CD274, TLR2, LAT, CD4, HMMR, FAS, CHI3L1, S100A9, IFITM3, ADGRG3, ZAP70, CXCR6, FCER1A, C1QB, VSIG4, TNFSF13B, CXCL3, CXCR1, BPI, NINJ2, CD74, RGS1, CD6, IFNGR1, TNF, CD244, VPS28, LTB, CBLB, ITGAX, IL32, CXCL1, ZNF683, TMEM97, CD300A, GIMAP5, CD40, CXCL8, HAVCR2, BTLA, GAB2, ARL4C, CXCR4, LEF1, CCL1, LGALS9, TLR8, YBX3, CD247, LY86, SNCA, CD52, IL3RA, CCR9, HLA-DPA1, FOSB, LIF, IL1B, POU2AF1, BCL11B, ICAM1, DUSP4, IL18R1, VSIR, TGFB3, PCLAF, RNASE6, CCR10, LCK, FCER2, JCHAIN, CR2, DPP4, F13A1, ENTPD1, ITGA4, CXCR2, VMO1, FYN, MITF, BCL2, TRIB2, CX3CR1, STAT5A, AURKB, IKZF1, CD48, NAMPT, DUSP1, STAT3, NRP1, KCNE3, LAIR2, TNFSF13, CD70, KIR2DL1, VNN2, TOP2A, IL1R2, IGBP1, THBD, BCL2A1, CD63, ANXA5, TNFSF10, PSEN1, CD44, PTTG2, CXCR3, PAX5, UBE2C, LAG3, CD37, CD79B, CCR4, EGR1, FTH1, CMTM2, CXCR5, MCM4, CD160, GNLY, HLA-A, TLR7, CXCL11, TYMS, TNFRSF17, FOXP1, BCL6, BIN2, IER3, FASLG, CD3D, CD163, MCM2, DOCK8, CD36, KLRC4, AQP9, KLRG1, IL18, IL7R, MZB1, MYO18A, LYN, STAT6, IKZF2, CXCL16, NT5E, THBS1, KDELR1, IL4R, TXK, TCL1A, ITGB2, ITGAM, TNFSF14, GZMA, IL1RN, FOXP3, MGST1, IL12A, IL12RB1, JUNB, CXCL9, PCNA, BACH2, SLC7A7, LIPA, CD27, CMKLR1, CCL2, VEGFA, IRF4, RUNX3, PDIA4, C1QA, AIM2, RORA, CCL4, TNFRSF25, IL6, CCL20, TRAT1, CD8A, GZMH, CD8B, FN1, CD22, TLR9, BTG1, CHI3L2, CD9, RNASE2, CD69, CD38, IL2RB, CXCL2, RORC, GZMB, CD3G, CCR1, ADA, S100A10, CASP5, CTSG, CNOT2, BLNK, CD33, CTLA4, MME, CD1C, SELPLG, CD14, CCL3, PIK3AP1, MYC, QPCT, CCL5, BIRC3, CD24, IFITM2, BAX, GNAI2, KLRC3, TCF7, S100A12, MKI67, ATF6B, ICOS, CD5, TREM1, IL15RA, CD86, TNFSF8, IL23R, KLRB1, IRF8, JUN, LAMP3, GIMAP2, CCR7, FCER1G, FOSL1, FUT4, DUSP2, LILRB4, CD80, SELL, KLRK1, TCF4, TNFRSF4, PIK3IP1, HLA-DQB1, CD79A, B3GAT1, XBP1, KLRC1, ZBTB16, GZMK, AZU1, TNFRSF8, CD209, SLC25A37, CCR5, CTSD, IL18RAP, FCN1, STAT1, NCR3, CLEC4D, ITGAE, TBX21, STAT4, CD7, CD1B, EGR3, CCR3, FLT3, CD2, PTPRC, KLRF1, MS4A1, FOXO1, IL15, IL2RA, APOBEC3G, RIPOR2, IL12RB2, LRRC32, CD28, CD3E, CD1A, HLA-DRA, TSPAN32, TGFB1, CLEC4E, LGALS1, CST7, RPN2, PRDM1, F5, LAMP1, NKG7, FYB1, HLA-DMA, NCAM1, CLEC10A
